Paper: PMC8490742
Source: Rummagene, which extracts columns of genes from supplementary tables. Genes are given as human symbols even where the study used another organism, and not in the table's order.

Column: Table1.docx-0-Supplementary_Table_1_Univariate_cox_analysis_of_116_mutant_genes
Caption: Click here for additional data file
Genes (116): ABCA13, ACVR2A, ADGRV1, AHNAK, AHNAK2, ALB, ANKRD36C, APOB, ARID1A, ARID2, ASPM, ATM, AXIN1, BAP1, CACNA1E, COL11A1, COL22A1, COL6A3, COL6A5, CSMD1, CSMD2, CSMD3, CTNNA2, CTNNB1, CUBN, DCC, DCHS2, DMD, DNAH14, DNAH17, DNAH5, DNAH6, DNAH7, DNAH8, DNAH9, DOCK2, DST, DYNC1H1, EYS, FAM186A, FASN, FAT3, FAT4, FBN2, FLG, FLG2, FRAS1, FREM1, FREM2, FSIP2, HERC2, HMCN1, HRNR, HUWE1, HYDIN, IGFN1, KMT2C, KMT2D, LAMA1, LAMA2, LRP1, LRP1B, LRP2, LRTM3, MACF1, MAP1B, MDN1, MGAM, MUC16, MUC17, MUC2, MUC4, MUC5B, MYCBP2, NBEA, NEB, NFE2L2, NPAP1, NRXN1, OBSCN, PCDH10, PCDH15, PCLO, PDE4DIP, PKHD1L1, PREX2, PRUNE2, PTPRQ, RNF213, RPS6KA3, RYR1, RYR2, RYR3, SACS, SDK1, SETD2, SETDB1, SMG1, SPTA1, SYNE1, SYNE2, TCHH, TNXB, TP53, TRIOBP, TRRAP, TSC2, TTN, UBR4, UNC80, USH2A, VCAN, VPS13B, XIRP2, ZAN, ZFPM2
